Source: Rummagene, which extracts columns of genes from supplementary tables. Genes are given as human symbols even where the study used another organism, and not in the table's order.

Genes (5): NECTIN2, APOE, APOC1, BCAM, TOMM40
Column: DAD2-12-e12129-s004.xlsx-Sheet1-Unnamed_8; DAD2-12-e12129-s003.xlsx-Table_S1-Unnamed_4; DAD2-12-e12129-s001.xlsx-Sheet1-Unnamed_8; DAD2-12-e12129-s005.xlsx-Sheet1-Unnamed_8
Caption: Supporting information  Click here for additional data file

Paper: PMC7656174
